Paper: PMC5841419
Source: Rummagene, which extracts columns of genes from supplementary tables. Genes are given as human symbols even where the study used another organism, and not in the table's order.

Column: 41420_2018_36_MOESM4_ESM.xlsx-CeRNA_modules-Unnamed_1
Caption: lncRNA-mRNA ceRNA modules in DLMN_MI_OC were shown in Fig. **4**  Supplementary Table 4
Genes (14): NHLRC3, CHD9, CLINT1, FNBP4, RORA, GOLGA4, BCL11B, NUP43, KLHL20, MFSD8, XRN1, NASP, PRPF38B, MBNL1

Column: 41420_2018_36_MOESM4_ESM.xlsx-CeRNA_modules-Unnamed_3
Caption: lncRNA-mRNA ceRNA modules in DLMN_MI_OC were shown in Fig. **4**  Supplementary Table 4
Genes (15): ZNF451, USP24, MFSD6, PPTC7, C5orf24, CBR4, KHDC4, CCAR1, GART, USP34, SGPP1, NFATC2IP, RRN3, PPA2, WDR11

Column: 41420_2018_36_MOESM4_ESM.xlsx-CeRNA_modules-Unnamed_5
Caption: lncRNA-mRNA ceRNA modules in DLMN_MI_OC were shown in Fig. **4**  Supplementary Table 4
Genes (29): CRIM1, GOLGA8B, IKBKB, NACA, ZNF827, TMC6, XPO1, RPS27, UBE2Q2, HNRNPA2B1, ZNF791, ATM, MTR, FYRD1, TIA1, MRPS25, ZNF326, IREB2, ATG14, GXYLT1, TAF15, TRA2A, LUC7L, TRMT13, CCDC88C, HNRNPH1, AKAP11, ZCCHC14, PABIR2

Column: 41420_2018_36_MOESM4_ESM.xlsx-CeRNA_modules-Unnamed_7
Caption: lncRNA-mRNA ceRNA modules in DLMN_MI_OC were shown in Fig. **4**  Supplementary Table 4
Genes (19): ARHGAP21, CLCN3, MAX, TTC7B, MOB1B, KIF2A, H2BC12, ALOX12, ANO6, NME8, NT5C3A, H2AC6, PGRMC1, PROSER2, H2BC12L, ZNF185, IGF2BP3, DNM3, ELOVL7

Column: 41420_2018_36_MOESM4_ESM.xlsx-CeRNA_modules-Unnamed_9
Caption: lncRNA-mRNA ceRNA modules in DLMN_MI_OC were shown in Fig. **4**  Supplementary Table 4
Genes (19): KMT2E, CPEB4, RAB27B, RIT1, UBN1, NFAT5, CASP3, GNA13, MPZL3, DNAJB6, MED13, RC3H1, ASAP1, PPM1A, GALNT3, LGALSL, RFX3, RAB11A, ASAP2

Column: 41420_2018_36_MOESM4_ESM.xlsx-CeRNA_modules-Unnamed_11
Caption: lncRNA-mRNA ceRNA modules in DLMN_MI_OC were shown in Fig. **4**  Supplementary Table 4
Genes (25): SNX11, PTPN18, PRKAR1A, TMCC1, MCL1, SIPA1L2, LRRFIP2, DOCK5, IFRD1, CARD8, PHF20L1, SKAP2, TMEM154, E2F3, TECPR2, MSL1, FTH1, RASSF2, ZBTB34, RCOR1, SMCHD1, RAB11FIP1, JARID2, IDS, GK

Column: 41420_2018_36_MOESM1_ESM.xlsx-Sheet1-Dysregulated_lncRNA-mRNA_competing_interactions_for_MI_occurrence; 41420_2018_36_MOESM2_ESM.xlsx-Sheet1-Unnamed_1
Caption: lncRNA and the mRNA is positively correlated. As a result, we identified 660 and **1**  Supplementary Table 1
Genes (234): RFTN2, LNPEP, KLHL28, SYTL2, CHPF2, GOLT1B, ANAPC5, CHD9, DCTN1, NDUFAF7, ZBTB44, NCR3LG1, AUTS2, TSEN15, ATM, KBTBD6, TSEN54, PRPF38B, G2E3, TRA2A, CREBZF, BCOR, MFSD8, RNFT1, CBR4, JAKMIP2, XIAP, TGFBR3, RAP1B, NACA, FYRD1, SIRPA, MAPK8, SLC38A9, NAPEPLD, CCDC88C, LAX1, ERMP1, DYNC2LI1, SAXO6, KLRD1, TAF15, PNMA1, KLHL20, GOLGA8B, RBM39, NUDT13, FAM135A, RNF125, NR2C2, CBLB, PCNP, RRN3, STXBP2, ZSCAN29, NASP, GPALPP1, PTPN22, HNRNPH1, BCKDHA, ZCCHC14, THAP6, TRAPPC10, RUNX3, TIA1, PRMT2IP, TRIM56, ANKRD36B, NHLRC2, GPR180, WDR11, HECTD1, REST, IKBKB, CRIM1, BTN3A1, NCAPD3, XPO1, SOS1, MT-CO2, AP1S1, YES1, ZNF644, PIK3C2A, EHBP1, BRI3, ZNF224, IREB2, SGPP1, USP24, ATAD2, GSE1, WEE1, UTRN, TENT2, ENPP4, SACM1L, ZNF217, LIX1L, SBK1, GXYLT1, POLR2J, DET1, RPS24, PABIR2, CEP104, C3orf38, CDKN2AIP, TRPM7, CSK, SLC35D1, PKD2, GOLGA8A, ZNF573, ALG10B, CNOT4, LUC7L, MBNL2, ARL4C, GTF3C2, UBE2Q2, BCL11B, KHDC4, RBM3, TMEM41A, NPC1, FKBP14, GART, STAT4, TMC8, RNF19A, PRKRA, PDE3B, GATAD1, IFT25, YIPF3, GOPC, CLINT1, VPS13C, PDCD6, MRPS25, TKT, RFXAP, PABIR3, PPA2, YPEL1, MED13, CBFA2T2, TMEM64, ATP6V0D1, TMX3, FAM13B, PPTC7, CFL2, ZNF566, ZNF708, RBM25, MTR, SLC5A3, MFSD6, UHMK1, NBL1, DENND2D, CDK12, TSC1, NUP43, NPAT, HMG20A, DLG1, PDCD5, PTPN4, HNRNPA2B1, ATG14, NLRC3, RPS27, MED21, GOLGA4, RORA, ZNF567, CLCN3, SH2D1A, GLCCI1, TMC6, LRCH3, FA2H, SECISBP2L, SLFN13, CCAR1, MIER3, ZYX, HCFC2, MBTD1, RAD1, XRN1, EPG5, ZNF791, RBM28, C5orf24, ZNF827, INSIG1, SRRM2, PDE8A, FNBP4, EXOSC1, MYO9B, TTC9C, ADRM1, ZNF326, NAPB, TEFM, AKAP11, ZNF451, USP34, PARP15, OCIAD1, SYNJ2BP, SUGP2, UBXN4, SRSF2, MIS12, DONSON, SLC25A36, PHTF2, SMARCAD1, DBT, TRMT13, FAM111A, NFATC2IP, NHLRC3, SLC30A7, RBM5, GALK2, MBNL1, SENP3

Column: 41420_2018_36_MOESM1_ESM.xlsx-Sheet1-Dysregulated_lncRNA-mRNA_competing_interactions_for_MI_recurrence; 41420_2018_36_MOESM2_ESM.xlsx-Sheet1-Unnamed_4
Caption: lncRNA and the mRNA is positively correlated. As a result, we identified 660 and **1**  Supplementary Table 1
Genes (93): PPM1A, ARL15, PROSER2, ALOX12, KIAA0408, PRKAR1A, H2AC12, GK, MCL1, FTH1, PTPRO, ELOVL7, ZBTB34, MTCL3, JARID2, LYRM4, NT5C3A, MPZL3, MOB1B, UBE2W, UBN1, RPGR, H2AC6, RASSF2, H2BC12, ARHGAP21, LRRC41, NOP14, TECPR2, DNAJB6, XTBD1, IDS, ESRRB, LRRFIP2, TMEM74, SNX11, IFRD1, ASAP2, GNA13, H2BC12L, RCOR1, SKAP2, SIPA1L2, IRAK1BP1, DCTPP1, FGFR1, CASP3, MSL1, RAB11FIP1, BAZ1A, FBXL3, PTPN18, NME8, HECTD3, CPEB4, BAZ2B, TGFBR1, MED13, E2F3, GALNT3, CLCN3, RAB27B, MTHFD1L, LGALSL, CARD8, DNM3, IPO5, TTC7B, DOCK5, PHF20L1, IGF2BP3, RC3H1, TCHP, TMCC1, KIF2A, MTA1, NABP1, TMEM154, ANO6, PGRMC1, POLR3E, MAX, RAB11A, RRP1B, ZNF185, NFAT5, HAND1, RIT1, SMCHD1, ASAP1, KMT2E, RFX3, H2AC11
